Paper: PMC12686421
Source: Rummagene, which extracts columns of genes from supplementary tables. Genes are given as human symbols even where the study used another organism, and not in the table's order.

Column: 44321_2025_324_MOESM1_ESM.pdf-0-Target
Genes (6): CYBB, MPO, PRF1, GZMB, TBP, RPL13A
